Paper: PMC6945609
Source: Rummagene, which extracts columns of genes from supplementary tables. Genes are given as human symbols even where the study used another organism, and not in the table's order.

Column: 12916_2019_Article_1470.nxml--Marker
Caption: cell types, in addition to markers that define their differentiation and plasticity states (Table **1**)  Antibody panel listCD117CD38CD4CD64CD20CD16CD127CD40CD123CD45RAFceRIαCD45HLADRCD69CD25CD11CCD14Ki67CD8CD27CCR7CD163CD24GNLYCD206NKG2ACD3CD68CD9KIR2DL2/3CD94CD11bCD56
Genes (23): CCR7 CD14 CD163 CD24 CD27 CD38 CD4 CD40 CD68 CD69 CD8A CD9 FCGR1A GNLY IL3RA IL7R ITGAX KIT KLRC1 KLRD1 MRC1 NCAM1 PTPRC
